Source: Rummagene, which extracts columns of genes from supplementary tables. Genes are given as human symbols even where the study used another organism, and not in the table's order.

Genes (18): CD44, PMVK, NSDHL, GAPDH, KLF4, DHCR7, ALDH1A3, CD24, NANOG, HMGCR, POU5F1, CYP51A1, ALDH1A1, SQLE, FN1, LSS, ALDH1A2, SOX2
Column: 12885_2024_13143_MOESM8_ESM.docx-1-Gene

Paper: PMC11549796
